Paper: PMC9031271
Gene lists read by software from the paper's tables and supplementary files (Rummagene). Names were converted to human gene symbols, whatever the organism studied; row order is not kept.

Column: ijms-23-04086.nxml--Unnamed_0
Caption: The results of MMP and TIMP gene expression analysis and significant changes in gene expression levelsASMCMMP-1MMP-2MMP-9MMP-12ADAM33TIMP-1TIMP-2PF
Genes (5): ADAM33, MMP12, MMP2, MMP9, TIMP1
